Paper: PMC4119892
Gene lists read by software from the paper's tables and supplementary files (Rummagene). Names were converted to human gene symbols, whatever the organism studied; row order is not kept.

Column: BMRI2014-289656.nxml--Gene
Caption: min at 72°C. Primers (MWG Biotech, Ebersberg, Germany) were designed to amplify intron-spanning sequences (**Table 1**)  Primer sequences used for real-time PCRCHRM1ReverseCHRM2CHRM3CHRM4CHRM5CHRNA2CHRNA3CHRNA4CHRNA5CHRNA6CHRNA7CHRNA9CHRNA10CHRNB2CHRNB4PBGD
Genes (16): CHRNA3 CHRNA9 CHRNA7 CHRNB2 CHRNA4 CHRM5 CHRNA5 CHRM3 CHRM1 HMBS CHRNA2 CHRNA10 CHRNB4 CHRM2 CHRM4 CHRNA6
